Paper: PMC12859495
Source: Rummagene, which extracts columns of genes from supplementary tables. Genes are given as human symbols even where the study used another organism, and not in the table's order.

Column: main.nxml-Table_1-Primer_name
Genes (9): ACTB APOB PCK1 SQLE SCD WNT2 CCN4 FABP9 PLIN1

Column: mmc5.xlsx-Low-vs-High_all_annot_xls-Symbol
Genes (325): MTTP INSIG1 MLNR ADAMTS18 GLRB MEP1A SLC47A1 GTSE1 NPY4R ZAN MASTL OGDHL SLC13A2 PIEZO2 MAP4K1 NIPBL PSD2 GAS2L3 TOP2A TBXT SLC2A13 COL12A1 WFIKKN2 GINS1 GABRA4 RBP2 NRN1 IL1RAPL2 HOXB9 APOB KCTD20 HEPACAM2 KLF5 CIMAP1A NICOL1 ADCY2 ECT2 MALRD1 SLC29A4 HS6ST3 DACT2 KCNK13 SLC5A1 STC2 SCN9A PTN ITK SERPINF2 DYM COL8A2 VCAN CDH1 PPFIA4 PNPLA8 ADCY7 CEP55 DGKB LRRC15 KRT14 HTR1E CEP135 EPCAM HINT1 CD163 KIF18A FNDC1 CACNB3 LRIT2 ACE2 SQLE MCM3 MIER3 MUC2 ZNF707 NOXO1 CD5 MZB1 BTF3 PLD4 PDZK1IP1 SLC26A3 AVPR2 MR1 CYP1B1 ZAP70 ADGRG2 CDKL5 CPZ CPO ANXA13 ANKRD2 SERPINB10 TRIM63 ESM1 KCNK2 SYT15 C4orf50 CNGA3 RYR2 TNMD SEMA3E STK32A RFLNA KCNK17 GINS2 CAPN13 NTSR1 POLD1 EMX2 DCX LILRA3 SLC4A10 SLC45A3 GNAO1 ARHGAP19 CBS BTN3A3 NKD1 UBE2R2 UGT2A1 C17orf58 ADAM12 MAP7D2 SULT1C3 CDC7 COCH ADAM19 WNT11 NWD2 ACAN GUCY2C TRPM8 SLBP MYBL1 FABP2 ERCC6L ABHD4 CACFD1 ESRRB PIGR FRK E2F8 CNTN1 MSMB POSTN ELAPOR2 ARK2N UGT1A1 AMPH SLC47A2 PLIN1 CLEC2D LOXL2 ADAM22 GABRR3 CCN3 CTAGE1 SUSD5 COL5A2 PCYT1B CILP2 LRIT1 TNFRSF6B GUCA2B GALNT17 WNT2 HMMR ARRDC2 NXNL1 FSCN1 WT1 PLPPR4 KCMF1 SLC10A2 PI16 CHD1 CRMP1 CPXM1 THY1 SNCG TSPAN1 LRRC8D ANKRD33B SLC15A1 GADD45G SSTR2 IGSF3 FABP9 RRM2 ST8SIA1 CENPI E2F2 PAK5 GDPGP1 SLC7A9 MKI67 TNC FAP MEP1B DPYSL3 DIAPH3 HNF4G ZNF831 SKA1 CALB1 ASIC2 WNT2B DSP STK35 PDZK1 SIRPA GABBR2 BMP5 C2CD4A KIF23 AKAP5 CDHR2 TMC5 VSNL1 MMP13 SLC35F3 TMPRSS2 PGC LRRC75B RPL17 KIF20A CTHRC1 FJX1 NETO2 PLS1 TXNL1 ZNF532 ZNF804A ADGRV1 WNT16 C1QTNF8 KCTD12 ISX C20orf96 ZFR CDKN2B TNFRSF18 NALCN GPA33 UNC13A DISP2 ZSWIM6 LRP8 CASKIN1 KCNAB1 DNAH5 TMIGD1 ANLN KNL1 NTS PTHLH PRAG1 RAB39A TRB RAB38 MFAP5 OLFM4 SPOCK3 CGREF1 ZNF621 PCDHB4 SGSM1 FANCA DEPDC1B SAG PBK CYP3A5 CYP2W1 XKR4 HSPB9 CACNA1I NEDD4L E2F7 KERA SLITRK5 IQGAP3 SLC6A19 OR14C36 JCHAIN GABARAPL1 SHCBP1 CIP2A PCK1 BTN1A1 ENPEP KIF26B THBS4 ERI2 CREG2 COL14A1 VILL SMAD2 FAAP24 SCD COL22A1 ASPHD1 TSPAN8 MGAM NEIL3 B3GNT8 BARX2 SLC2A10 TMEM151B SYNDIG1 CERCAM KNTC1 APLN CHAC1 CCN4 TRAT1 TCF24 MYBPC1 GADD45B CDH6 CDCA2 ANGPTL7 CLCA2 CHRNA4 CD109 SLC24A4
